Paper: PMC9012140
Gene lists read by software from the paper's tables and supplementary files (Rummagene). Names were converted to human gene symbols, whatever the organism studied; row order is not kept.

Column: Table_2.xlsx-Sheet1-Table_S2_List_of_genes_enriched_in_tumor_TRM
Caption: analyses of lung tumor TRM, of which the herein used gene panel covered 39 (**Table S2**)  Click here for additional data file
Genes (81): SRGAP3, IL26, HLA-DPB1, CD7, HLA-A, KRT86, PAG1, STAT3, AGFG1, AFAP1L2, TNIP3, CHN1, SRGN, NKG7, MAST4, ZEB2, KLRD1, HLA-DPA1, IFNG, SAMSN1, TOX, RGS13, BIRC3, NR3C1, TNFSF4, PRF1, PRDM1, CYSLTR1, CSGALNACT1, CALR, LAYN, ACP5, RBPJ, HLA-DQA1, RAB27A, CREM, CXCL13, VCAM1, HAVCR2, HLA-DRB5, SNX9, ENTPD1, KRT81, HLA-DRA, TNFRSF9, DUSP4, MYO1E, CLEC2B, PHLDA1, CTLA4, SLA, CLEC2D, CD74, GZMA, PDCD1, AHI1, ARID5B, SIRPG, ICOS, ARL3, GZMB, ID2, ALOX5AP, CBLB, HLA-DRB1, PTPN22, CRTAM, RGS1, ITM2A, LYST, IL17A, TIGIT, SRSF5, CTSW, ETS1, ETV1, CCL3, TNFRSF18, RNF19A, AKAP5, TNS3
